Paper: PMC10236828
Source: Rummagene, which extracts columns of genes from supplementary tables. Genes are given as human symbols even where the study used another organism, and not in the table's order.

Column: 40779_2023_459_MOESM2_ESM.docx-12-Gene
Caption: CONSORT [14] and TRIPOD [15] reporting guidelines for investigation and modeling. A total of **2**  Additional file 2: Table S1. Amplicon sequences for technical replication of methylation profiling. Table S2. Chlorpromazine equivalent doses for the antipsychotic drugs (mg, mean±SD). Table S3. Top 20 risk-DMRs. Table S4. Top 20 RES-DMRs. Table S5. Enrichment analysis of gene ontology and biological pathways for ASM genes (Top 20 terms in each category). Table S6. Linkage disequilibrium analysis of rs11125746 from LINC01795. Table S7. Linkage disequilibrium analysis of rs12674515 from DDHD2. Table S8. Linkage disequilibrium analysis of rs28759130 from SBNO1. Table S9. Linkage disequilibrium analysis of rs498541 from KCNG2. Table S10. Linkage disequilibrium analysis of rs56370020 from RUFY1. Table S11. Linkage disequilibrium analysis of rs72728886 from SEMA7A. Table S12. Pearson correlation of methylation levels from proxy-model CpG sites between blood and brain tissues. Table S13. Evaluation of methylation proxy models. Table S14. Performance evaluation for RES-prediction models. Fig.S1. Statistical power of samples. Fig.S2. Technical replication of methylation profiling. Fig.S3. Correlations between PRSs. Fig.S4. Relationship between treatment response and PRSs. Fig.S5. Variable importance plot of PRSs. Fig.S6. Correlation of PMS to PANSS reduction rate. Fig.S7. Correlation of epigenetic clocks and PANSS reduction rate. Fig.S8. Heatmap for the distribution of CpG sites from meQTLs, risk-DMRs, RES-DMRs, and ASM genes. Fig.S9. Enrichment analysis of gene ontology and biological pathways for ASM genes. Fig.S10. Comparison between peripheral blood and brain tissues in transcription, methylation, and chromatin interaction of RUFY1. Fig.S11. Performance of the optimal proxyDNAm models
Genes (5): DDHD2 KCNG2 RUFY1 SBNO1 SEMA7A
